Paper: PMC12337792
Source: Rummagene, which extracts columns of genes from supplementary tables. Genes are given as human symbols even where the study used another organism, and not in the table's order.

Column: fimmu-16-1632283.nxml-Table_1-Sensor
Genes (16): AIM2, DDX41, DHX36, DHX9, DICER1, EIF2AK2, IFI16, IFIH1, LRRFIP1, MRE11, NLRP1, NLRP6, OAS1, PYHIN1, TLR9, ZC3HAV1
